Gene lists read by software from the paper's tables and supplementary files (Rummagene). Names were converted to human gene symbols, whatever the organism studied; row order is not kept.

Genes (5): MMP9, MYC, GAPDH, BCL2, MMP2
Column: ott-9-1605.nxml--Gene
Caption: manufacturer’s protocol (Takara, Takara, Tokyo, Japan). The sequences of primers used are listed in **Table 1**  The primer sequences for real-time PCRGAPDHForwardReverseBaxBcl-2c-MycCyclin D1MMP-2MMP-9

Paper: PMC4806767
